Paper: PMC12150452
Gene lists read by software from the paper's tables and supplementary files (Rummagene). Names were converted to human gene symbols, whatever the organism studied; row order is not kept.

Column: 13020_2025_Article_1121.nxml-Table_1-Antibodies
Genes (12): CASP1, HMOX1, IL18, SLC7A11, NLRP3, GPX4, AKT1, ACSL4, PTGS2, DECR1, GCLC, NQO1
